Gene lists read by software from the paper's tables and supplementary files (Rummagene). Names were converted to human gene symbols, whatever the organism studied; row order is not kept.

Genes (7): CIPC, DMD, H2AX, TGM2, FYB1, RUNX3, MMP9
Column: srep32735.nxml--Targets
Caption: while expression of its three target genes (MMP9, PLAUR and SERPINE1) showed significant up-regulation (**Table 4**)  Fold change in expression of miRNAs and their target genes in cancer and precancerMMP9DMDKIAA1737TGM2RUNX3H2AFXMTHFDILFYB

Paper: PMC5011738
